Gene lists read by software from the paper's tables and supplementary files (Rummagene). Names were converted to human gene symbols, whatever the organism studied; row order is not kept.

Genes (1684): AASDHPPT, ABCA1, ABCB7, ABCB9, ABCC4, ABCC8, ABCD2, ABCE1, ABHD12, ABHD17B, ABHD2, ABI1, ABI2, ABL2, ACACA, ACAP2, ACBD6, ACSL6, ACTN3, ACVR1, ADAM10, ADAM17, ADAMTS17, ADAMTS20, ADAMTS6, ADAMTSL1, ADAP1, ADARB2, ADCK1, ADCY1, ADCY2, ADD2, ADGRA1, ADGRB3, ADGRF5, ADGRG6, ADGRL2, ADGRL3, ADIPOR2, ADPGK, ADSS2, AEBP2, AFAP1, AFF3, AFF4, AGAP1, AGL, AGO3, AGPAT4, AGTPBP1, AHCTF1, AIDA, AIG1, AIMP1, AJAP1, AK7, AKAP11, AKAP13, AKAP6, AKAP7, AKAP8, AKT3, ALG1, ALG6, ALG9, ALK, ALMS1, ALPK1, ALS2, AMBRA1, AMMECR1L, AMOTL1, AMPD3, ANAPC4, ANAPC7, ANGEL1, ANK1, ANK2, ANK3, ANKH, ANKRD17, ANKRD27, ANKS1B, ANO3, ANO4, ANP32E, AP2A2, AP3B1, AP4E1, AP5M1, AP5Z1, APBA1, APBA2, APBB2, APC, APEH, APLF, APP, AR, ARAP2, ARCN1, ARF1, ARF4, ARFGEF1, ARHGAP10, ARHGAP12, ARHGAP21, ARHGAP26, ARHGAP39, ARHGEF12, ARHGEF4, ARHGEF6, ARHGEF7, ARHGEF9, ARID1A, ARID1B, ARIH2, ARMC8, ARMC9, ARNT, ARPP21, ARRB1, ARSB, ASCC2, ASH1L, ASIC2, ASPH, ASTN1, ASTN2, ASXL2, ASXL3, ATAD1, ATAD5, ATE1, ATF1, ATF7, ATG13, ATG5, ATP1A3, ATP2A2, ATP2B1, ATP2C1, ATP5PF, ATP6AP2, ATP6V0A1, ATP6V1C1, ATP7A, ATP8A1, ATP8B1, ATP9B, ATRNL1, ATXN10, ATXN7L1, AZIN1, BABAM2, BAG6, BANP, BAZ1A, BAZ1B, BAZ2B, BBS9, BCAS3, BCAT1, BCKDHB, BCL11B, BCL2L13, BDH1, BEND5, BICC1, BICD1, BICRA, BICRAL, BIRC6, BIVM, BMP2K, BMPER, BMPR1B, BMPR2, BNIP3L, BPTF, BRAF, BRD7, BRD9, BRINP3, BRIP1, BRWD3, BTAF1, BTBD10, BTBD7, BTBD9, BUD23, BZW2, C1GALT1, C1S, C2CD3, C2CD5, C3, C4BPB, CAB39L, CABIN1, CABLES1, CACNA1A, CACNA1C, CACNA1E, CACNA1I, CACNB4, CACNG3, CACNG7, CADPS, CALCRL, CALN1, CAMK1D, CAMSAP1, CAMSAP3, CAMTA1, CANX, CAP2, CAPRIN1, CAPZB, CARHSP1, CARM1, CARMIL1, CASC3, CASP9, CATSPERT, CBFA2T2, CBL, CBLB, CC2D1A, CCDC174, CCDC61, CCDC77, CCDC81, CCNH, CCNY, CCSER1, CCT2, CD2AP, CDC14A, CDC14B, CDC27, CDC45, CDH10, CDH11, CDH12, CDH18, CDH2, CDH23, CDH7, CDK14, CDKL3, CDON, CELF2, CEP350, CEP68, CERK, CERS6, CHCHD3, CHD2, CHD3, CHD6, CHD7, CHD8, CHEK1, CHRM3, CHRNA7, CHST15, CHUK, CISD1, CKAP5, CLASP1, CLASP2, CLEC16A, CLIP2, CLIP4, CLK2, CLPTM1, CLSTN2, CLSTN3, CLVS1, CLVS2, CMAS, CNKSR2, CNNM2, CNOT1, CNOT10, CNOT2, CNOT6L, CNTN1, CNTN3, CNTN4, CNTN5, CNTNAP4, COG3, COPS3, COQ2, COQ8B, CORO1C, COX18, COX20, COX4I1, COX5A, CPEB3, CPNE5, CR1L, CREM, CRHR1, CRIM1, CRPPA, CRTC3, CRYBG3, CSGALNACT1, CSMD1, CSNK1D, CSNK1E, CSNK1G3, CSPP1, CSRNP3, CTBP2, CTDSPL, CTDSPL2, CTNNA2, CTNNBIP1, CTNNBL1, CTNND1, CTNND2, CTR9, CTTNBP2, CUL3, CUL5, CWF19L2, CYB5A, CYFIP2, CYP7B1, CYRIB, CYS1, DAAM1, DAPK1, DCAF6, DCBLD1, DCC, DCLK1, DCLK2, DCUN1D4, DCUN1D5, DCX, DDB1, DDHD2, DDX20, DDX31, DDX4, DDX46, DENND1A, DENND1B, DENND2B, DENND3, DEPDC5, DERA, DESI2, DGKB, DGKG, DGKI, DHX32, DHX33, DHX9, DIAPH2, DIAPH3, DICER1, DIP2B, DIS3L, DISC1, DLG1, DLG2, DLG4, DLGAP1, DLGAP3, DLGAP4, DMXL1, DNAH9, DNAI4, DNAJB14, DNAJC10, DNAJC16, DNMT3A, DOCK1, DOCK3, DOCK4, DOCK7, DOCK9, DOP1A, DOP1B, DPF3, DPP8, DPY19L3, DPYD, DROSHA, DSCAM, DSCAML1, DSTYK, DTNB, DYM, DYNC1I1, DYNC2H1, DYRK1A, EBF4, EDC3, EDEM1, EEF1D, EEF2K, EEFSEC, EFCAB6, EFR3B, EFTUD2, EGFR, EHBP1, EHMT1, EIF3B, EIF4E3, EIF4G3, ELAVL3, ELMO1, ELMOD1, EML2, ENGASE, ENOX1, ENTPD5, ENTREP2, EP300, EP400, EPB41L4B, EPHA3, EPHA4, EPHA5, EPHA6, EPHA7, EPHB1, EPHB2, ERBB4, ERC1, ERCC3, ERI1, ERN1, ERP44, ETFA, EVL, EXOC3, EXOC4, EXOC6, EXOC6B, EXT2, EXTL3, EYA1, EYA3, EZH2, FAF1, FAM117B, FAM120A, FAM120C, FAM151B, FAM169A, FAM193A, FAM53B, FARP1, FARS2, FARSB, FAT1, FBXL13, FBXL17, FBXL3, FBXL6, FBXL7, FBXO10, FBXO28, FBXO34, FBXO42, FCHO2, FCHSD2, FEZ1, FGD6, FGF12, FGF14, FGFR2, FHIT, FHOD3, FIP1L1, FKBP8, FKBP9, FLCN, FLVCR2, FNBP1, FNBP4, FNDC3A, FNIP2, FNTB, FOXK2, FREM1, FRMD3, FRMD4A, FRY, FSTL4, FSTL5, FUBP1, FUT8, FZD3, GABARAPL1, GABBR2, GABRA5, GABRB3, GABRG2, GABRG3, GALNT13, GALNT14, GALNT16, GALNT17, GALNT18, GALNT3, GALNT9, GANAB, GAPVD1, GAS7, GDAP2, GDPD1, GEMIN5, GFM1, GFM2, GIGYF1, GLB1, GLCCI1, GLI3, GLIS2, GLMN, GLRA2, GLS, GMCL1, GMPS, GNAQ, GNPTAB, GOLGA1, GOLM2, GOPC, GPATCH2, GPATCH2L, GPHN, GPM6A, GPM6B, GPR107, GPR156, GPR158, GPT2, GRAMD1B, GRIA1, GRIA2, GRIA4, GRID2, GRIK1, GRIK4, GRIN2A, GRIN2B, GRIN3A, GRIP1, GRK4, GRK5, GRM1, GRM4, GRM5, GRM7, GTF3C1, GTSE1, GTSF1, GUCY1A2, GULP1, H2BC13, HACD2, HACE1, HACL1, HADHB, HBS1L, HDAC4, HDAC5, HDHD5, HDX, HECTD1, HECTD2, HECW1, HEG1, HELZ, HERC1, HERC2, HERPUD2, HEXB, HIBADH, HIF1A, HIP1, HIPK1, HIPK2, HIPK3, HIVEP2, HLCS, HM13, HMBOX1, HMCN1, HMGCLL1, HMGXB4, HNRNPD, HNRNPUL1, HNRNPUL2, HOMER1, HOOK3, HPS4, HSD11B1, HSF5, HSPA4, HTR4, HTT, HUNK, HYCC2, ICA1, ICE2, IDE, IDH2, IFT88, IKBKB, ILKAP, IMMT, IMPG2, INO80, INO80D, INPP5A, INSR, INTS14, INTS2, INTS6L, IPO7, IQSEC2, IRF2, IRS2, ITCH, ITGA8, ITGA9, ITGB5, ITGBL1, ITPK1, ITPR1, ITPR2, JADE1, JAK2, JMJD1C, KALRN, KAT6A, KCNAB2, KCNB2, KCNC4, KCND2, KCNH1, KCNH3, KCNK2, KCNMA1, KCNQ3, KCNQ5, KCNS3, KCNT2, KCTD6, KDM1A, KDM2A, KDM3A, KDM4C, KDM5B, KDM6A, KHDRBS2, KHDRBS3, KIAA1217, KIF13A, KIF13B, KIF1B, KIF1C, KIF26B, KIF5A, KIT, KIZ, KLC4, KLF12, KLF7, KLHDC1, KLHL2, KLHL27, KLHL29, KLHL3, KLHL32, KMT2A, KPNA5, KTN1, LAMB1, LARGE1, LARP1, LARP4B, LARP6, LARS2, LCOR, LDB2, LEKR1, LEPR, LETM1, LHFPL3, LIMK1, LIN52, LIN54, LIN9, LIX1L, LMBR1, LMF1, LMTK1, LMTK2, LNX2, LPCAT2, LPIN2, LPP, LRBA, LRCH3, LRFN5, LRGUK, LRIG2, LRP1B, LRP5, LRP6, LRRC1, LRRC2, LRRC20, LRRC28, LRRC49, LRRC4C, LRRC7, LRTM2, LSAMP, LSS, LTA4H, LYN, LYRM1, LYST, MACF1, MACO1, MADD, MAGI1, MAGI2, MAGI3, MAML3, MAN1B1, MAN2A1, MAP1A, MAP1B, MAP2, MAP2K1, MAP3K3, MAP3K4, MAP4, MAP4K4, MAP4K5, MAP7D2, MAPK1, MAPK10, MAPK14, MAPKAP1, MAPKAPK2, MAPKAPK5, MAPRE2, MARCHF1, MARCHF3, MARF1, MARK3, MASP1, MAST2, MAST3, MAZ, MB21D2, MBOAT2, MBTPS1, MBTPS2, MCC, MCCC1, MCPH1, MCU, MDGA2, ME1, MEA1, MECP2, MED14, MED15, MED24, MEF2A, MEF2C, MEF2D, MEGF10, MEGF11, MEGF9, MEIS2, MEMO1, METAP1D, METTL3, METTL9, MFN1, MGA, MGAT1, MGAT5, MIB1, MICAL2, MICAL3, MICU2, MINDY2, MINDY4, MINK1, MIPEP, MKLN1, MKRN1, MLH3, MLLT10, MMD, MMD2, MMS19, MNAT1, MON2, MORN1, MOV10L1, MPDZ, MPP3, MPPED1, MRPL27, MRPL48, MSH2, MSH3, MSRA, MTA3, MTF2, MTMR2, MTMR3, MTMR4, MTOR, MVB12A, MVB12B, MYCBP2, MYH10, MYO16, MYO19, MYO1D, MYO1E, MYO5B, MYO6, MYO9A, MYO9B, MYRIP, MYSM1, MYT1L, N4BP2L2, NAA25, NAA35, NAALADL2, NALCN, NAV2, NAV3, NBN, NCAM1, NCK2, NCKAP1, NCKAP5, NCOA1, NCOA7, NCOR1, NCOR2, NDST1, NDST3, NEBL, NECTIN3, NEDD4, NEGR1, NEK6, NELL1, NELL2, NEO1, NETO1, NEURL1, NF1, NFATC2, NFIA, NFIB, NFIX, NFX1, NHSL2, NIPBL, NISCH, NKAP, NLRX1, NMD3, NMT1, NNT, NOL10, NOL4, NOP58, NOS1, NPAS2, NPAS3, NPEPPS, NPHP4, NPRL3, NPTN, NR2C2, NR3C1, NR3C2, NRCAM, NRG1, NRG3, NRIP1, NRP1, NRXN1, NRXN2, NRXN3, NSD1, NSD3, NSF, NSUN7, NT5DC3, NTM, NTN4, NTNG1, NTNG2, NTRK1, NTRK2, NTRK3, NUB1, NUDCD3, NUP133, NUP155, NUP188, NUP205, NUP210, NUP93, NUP98, NUS1, OAT, OBI1, OGDH, OGT, OLA1, OPA1, OPCML, ORC5, OSBPL1A, OSBPL8, OSBPL9, OSCP1, OTUD7A, OXR1, P4HB, PABPC1, PAK5, PALM2AKAP2, PAM, PAN3, PANK1, PANK2, PANK3, PAPOLA, PAPPA, PARD3, PARP12, PARP6, PATL1, PBRM1, PBX1, PBX3, PCBP3, PCCA, PCDH19, PCDH9, PCF11, PCM1, PCNX1, PCNX2, PCSK2, PDCD10, PDE10A, PDE2A, PDE3B, PDE4B, PDE4D, PDE8A, PDE9A, PDPR, PDS5A, PDSS2, PEX16, PEX5L, PFKFB2, PGAP1, PGBD5, PHACTR1, PHC3, PHF12, PHF14, PHF20, PHF8, PHKB, PHLPP1, PHLPP2, PI4KA, PIAS1, PIAS2, PIAS3, PICALM, PIGK, PIGU, PIK3C2A, PIK3R3, PIKFYVE, PIP4P2, PIP5K1A, PIR, PITPNC1, PITPNM1, PITPNM3, PJA2, PKD1, PKDCC, PKN2, PKNOX1, PLCB1, PLCE1, PLCL1, PLCXD2, PLD1, PLD3, PLEKHA5, PLEKHA7, PLEKHA8, PLEKHG2, PLEKHM1, PLPP3, PLPP4, PLPPR4, PLPPR5, PLXDC2, PLXNA2, PLXNA4, PLXND1, PMS1, POC1A, POGZ, POLA2, POLQ, POLR1A, POLR3A, POLR3C, POPDC1, POPDC2, PPA2, PPARA, PPARGC1A, PPAT, PPFIA2, PPHLN1, PPM1D, PPM1E, PPP1CB, PPP1R12A, PPP1R2, PPP2R1B, PPP2R2B, PPP2R2C, PPP2R3A, PPP2R5C, PPP3CA, PPP3CB, PPP3CC, PPP4R1, PPP4R3B, PPP6R1, PPP6R3, PPWD1, PRCP, PREPL, PREX1, PREX2, PRICKLE2, PRKAR1B, PRKCB, PRKCE, PRKCG, PRKD2, PRKD3, PRKN, PRKRA, PRMT3, PRMT9, PRPF4, PRPF8, PRPSAP2, PRR12, PRR14L, PRRC2A, PRRC2B, PRRG1, PSD3, PSMD1, PSMD12, PSMD14, PSMD2, PSMD4, PSME3IP1, PSME4, PTBP1, PTBP3, PTCH1, PTDSS1, PTEN, PTGIS, PTK2, PTK2B, PTN, PTPN12, PTPN3, PTPN4, PTPN9, PTPRA, PTPRD, PTPRK, PTPRN2, PTPRO, PTPRT, PTPRU, PUM1, PXYLP1, QRICH1, QSER1, QTMAN, R3HDM1, RAB11A, RAB11FIP3, RAB30, RAB31, RAB6A, RABEP1, RABGAP1, RABGAP1L, RAD23B, RAD54B, RAI1, RALA, RALGAPA1, RALGAPB, RALGPS2, RALY, RALYL, RANBP17, RAP1GDS1, RAPGEF2, RAPGEF4, RAPGEF6, RASA2, RASA3, RASAL1, RASAL2, RASGRF1, RASGRP3, RBBP8, RBFOX1, RBM27, RBM33, RBM39, RBMS3, RC3H1, RCC1L, RDH13, RECK, REEP1, RELN, REPS2, RERE, RETREG1, REV1, RFC1, RFESD, RFX2, RFX3, RFX4, RGS3, RHBDD1, RHBDL3, RHOBTB3, RHOT1, RIC8B, RIMBP2, RIMS1, RIMS2, RIPK2, RIPOR2, RNF10, RNF111, RNF13, RNF145, RNF150, RNF217, RNF31, RNF38, RNFT1, ROBO1, ROBO3, RPAIN, RPAP3, RPH3AL, RPL29, RPN2, RPS6KA5, RPTOR, RRN3, RSF1, RSPRY1, RTEL1, RTN3, RTN4, RTTN, RUNX2, RXRA, RYK, RYR2, RYR3, S100PBP, SAE1, SALL3, SAMD4A, SAMD4B, SAMD8, SAMHD1, SAP130, SATB2, SBNO1, SCAF8, SCAP, SCAPER, SCFD1, SCHIP1, SCMH1, SCN2A, SCN3B, SCN8A, SCYL1, SCYL2, SDC4, SDCBP, SDCCAG8, SEC24A, SEC24B, SEC24C, SEC24D, SEC61A2, SEL1L3, SELENOI, SENP7, SERAC1, SERGEF, SERINC2, SERINC5, SERPINE2, SERPINI1, SETBP1, SETD2, SETD7, SETX, SF3B3, SFMBT1, SFMBT2, SFPQ, SFXN5, SGCE, SGMS1, SGSM1, SH3BP5, SH3D19, SH3GL2, SH3KBP1, SH3RF3, SHOC2, SHROOM2, SIL1, SIN3B, SIPA1L1, SIRT5, SKIC3, SLAIN1, SLAIN2, SLC10A7, SLC12A8, SLC16A14, SLC17A7, SLC19A1, SLC1A2, SLC1A3, SLC1A4, SLC20A1, SLC20A2, SLC22A23, SLC22A25, SLC22A5, SLC24A2, SLC24A4, SLC25A12, SLC25A13, SLC25A46, SLC27A1, SLC29A1, SLC2A13, SLC30A5, SLC30A7, SLC35B3, SLC35E2B, SLC35F1, SLC36A3, SLC38A1, SLC38A10, SLC39A11, SLC39A8, SLC41A2, SLC44A1, SLC45A1, SLC46A3, SLC4A10, SLC4A4, SLC4A7, SLC4A8, SLC7A1, SLC7A11, SLC7A14, SLC8A3, SLC9A2, SLC9A6, SLC9A7, SLC9A8, SLC9A9, SLF1, SLIT3, SMAD1, SMAD2, SMAD4, SMAD6, SMARCA1, SMARCA2, SMARCA4, SMARCAD1, SMARCC1, SMC1A, SMC3, SMC6, SMCHD1, SMG6, SMOC1, SMOC2, SMURF2, SMYD3, SMYD4, SNAP23, SNAP25, SNRNP200, SNTG1, SNX12, SNX13, SNX14, SNX19, SNX25, SNX29, SNX30, SNX5, SOBP, SORBS1, SORBS2, SORCS1, SORCS2, SORCS3, SOS2, SOX13, SOX30, SOX6, SPAG9, SPAST, SPECC1L, SPEF2, SPG7, SPIRE1, SPNS2, SPPL2A, SPPL3, SPTAN1, SPTLC1, SPTLC3, SRBD1, SRCIN1, SRGAP2, SRRM1, SRSF11, SSBP2, SSH2, ST18, ST3GAL3, ST3GAL4, ST6GAL2, STAG1, STAM2, STARD3NL, STK39, STON2, STOX2, STRBP, STRN3, STT3A, STT3B, STX3, STXBP1, STXBP5, STXBP5L, SUCLG2, SUPT3H, SUSD1, SUSD4, SUV39H2, SV2A, SV2B, SWT1, SYN2, SYNC, SYNDIG1, SYNGAP1, SYNGR1, SYNJ1, SYNRG, SYT17, SZRD1, TAB2, TADA2A, TAF2, TAFA2, TAFA5, TAMALIN, TANC2, TANGO2, TAPT1, TBC1D15, TBC1D22B, TBC1D2B, TBC1D31, TBC1D5, TBC1D8, TBC1D9B, TBCD, TBCE, TBCK, TBL1XR1, TC2N, TCERG1, TCF12, TCF20, TCF4, TCIRG1, TCP11L1, TDRD7, TEF, TENM2, TENM4, TENT4A, TENT4B, TEP1, TESK2, TFDP2, TGFBR3, THADA, THAP4, THEM4, THOC2, THRB, THSD7B, THUMPD2, TIAL1, TIAM1, TJP1, TLCD4, TLE1, TLE4, TLK1, TLN2, TM7SF3, TM9SF1, TM9SF3, TMC5, TMC7, TMCC1, TMEFF1, TMEFF2, TMEM108, TMEM116, TMEM132B, TMEM132D, TMEM164, TMEM181, TMEM192, TMEM209, TMEM248, TMEM255B, TMEM44, TMEM50A, TMEM8B, TMTC1, TMTC2, TMTC4, TMX4, TNFRSF21, TNIK, TNPO2, TNR, TNRC6B, TOGARAM1, TOLLIP, TOM1L2, TOP3A, TP53BP1, TPCN1, TPGS2, TPK1, TPST1, TRAF3, TRAF4, TRAK1, TRAPPC9, TRERF1, TRIM33, TRIO, TRPC1, TRPC4, TRPC4AP, TRPC5, TRPM3, TRPS1, TSC2, TSFM, TSPAN13, TSPAN7, TSPAN9, TTC3, TTC33, TTC7A, TTC7B, TTC9, TTLL3, TTLL7, TUB, TUSC3, TUT7, TXNDC11, TXNDC16, TXNL1, TXNRD3, UBAC1, UBAC2, UBAP1, UBAP1L, UBE2C, UBE2D4, UBE2E2, UBE2G1, UBE2H, UBE3C, UBE3D, UBE4B, UBL3, UBN2, UBR1, UBR4, UCK2, UGGT1, UHRF1, UIMC1, ULK2, ULK4, UNC13B, UNC5C, UNC5D, UNC79, UPF2, USH2A, USO1, USP1, USP13, USP14, USP19, USP2, USP20, USP21, USP22, USP24, USP32, USP4, USP45, USP48, USP54, USP6NL, USP7, USP8, USP9X, UST, UVRAG, UXS1, VAC14, VAMP7, VANGL2, VAPA, VASH2, VAV2, VAV3, VEZT, VMA21, VPS11, VPS13A, VPS13B, VPS13C, VPS13D, VPS16, VPS45, VPS53, VSTM4, WASF1, WASHC3, WDFY2, WDFY3, WDPCP, WDR26, WDR33, WDR37, WDR7, WDSUB1, WDTC1, WIPI1, WLS, WTAP, WWC1, WWOX, XK, XKR4, XPO1, XPO5, XPO7, XPOT, XPR1, XRN1, XYLT1, YAF2, YBX3, YEATS2, YTHDC1, ZBBX, ZBTB16, ZBTB20, ZBTB38, ZBTB8B, ZCCHC24, ZCCHC4, ZCCHC9, ZCWPW2, ZDHHC17, ZFAND3, ZFAND4, ZFHX3, ZFHX4, ZFR, ZFX, ZFYVE1, ZFYVE9, ZHX2, ZHX3, ZKSCAN5, ZMIZ1, ZMYM2, ZMYM4, ZNF148, ZNF280C, ZNF318, ZNF445, ZNRF1, ZSWIM5, ZSWIM6, ZZEF1, ZZZ3
Column: CTM2-16-e70752-s004.xlsx-Sheet1-GeneSymbol

Paper: PMC13563360
